Paper: PMC5351981
Gene lists read by software from the paper's tables and supplementary files (Rummagene). Names were converted to human gene symbols, whatever the organism studied; row order is not kept.

Column: pone.0173602.s006.xlsx-Promoter_associated_factors-Unnamed_1
Caption: of transcription factors and Pol II to promoters, promoter pausing and mRNA biogenesis. In **S6 File**  GAF IP Selected Factors 2.(XLSX)  Click here for additional data file
Genes (35): CDK8, MED10, MED11, MED14, MED15, MED16, MED17, MED18, MED19, MED21, MED22, MED23, MED24, MED25, MED26, MED27, MED30, MED6, MED7, MED8, MED9, NELFA, NELFB, NELFE, TAF10, TAF11, TAF12, TAF13, TAF2, TAF4, TAF5, TAF6, TAF7, TAF8, TBP
